Paper: PMC2764705
Gene lists read by software from the paper's tables and supplementary files (Rummagene). Names were converted to human gene symbols, whatever the organism studied; row order is not kept.

Column: 1471-2199-10-94.nxml--Gene_name
Caption: NormFinder assessed RPL**1**  NormFinder stability valuesRPL13ARPIIHPRT1TBPUBCB2M18SGAPDHACTB
Genes (7): GAPDH, TBP, ACTB, B2M, RPL13A, HPRT1, UBC
